Gene lists read by software from the paper's tables and supplementary files (Rummagene). Names were converted to human gene symbols, whatever the organism studied; row order is not kept.

Genes (153): ACE2, ADAMTS13, AGRP, AMBP, ANG, ANGPT1, ANGPTL3, AOC3, APOM, BOC, C1QTNF1, C2, CA1, CA3, CA4, CA5A, CCL14, CCL17, CCL18, CCL3, CCL5, CD4, CD40LG, CD46, CD59, CD84, CDH1, CEACAM8, CFHR5, CHL1, CNDP1, COL18A1, COMP, CR2, CRTAC1, CST3, CTRC, CTSL, CXCL1, DCN, DECR1, DPP4, EFEMP1, ENG, F11, F7, FABP2, FCGR2A, FCGR3B, FCN2, FETUB, GAS6, GLO1, GNLY, GP1BA, HAO1, HAVCR1, HMOX1, ICAM1, ICAM3, IDUA, IGFBP3, IGFBP6, IKBKG, IL16, IL17D, IL18, IL1RN, IL27, IL36R, IL4R, IL6, IL7R, ITGB1BP2, KIT, KITLG, LEP, LILRB1, LILRB2, LILRB5, LPL, LYVE1, MARCO, MBL2, MEGF9, MERTK, MET, MFAP5, MMP12, MMP7, NCAM1, NID1, NOTCH1, NPPB, NRP1, OSMR, PAM, PAPPA, PARP1, PCOLCE, PDCD1LG2, PDGFB, PGF, PLXNB2, PRELP, PROC, PRSS2, PRSS27, PTS, PTX3, QPCT, REG1A, REG3A, REN, SAA4, SELL, SELPLG, SERPINA12, SERPINA5, SERPINA7, SLAMF7, SOD1, SOD2, SORT1, SPARCL1, SPON2, SRC, ST6GAL1, STK4, TCN2, TEK, TF, TGFBI, TGFBR3, TGM2, THBS2, THBS4, THPO, TIE1, TIMD4, TIMP1, TNC, TNFRSF10A, TNFRSF10B, TNFRSF11A, TNFRSF13B, TNXB, UMOD, VASN, VCAM1, VEGFD, VSIG2, XCL1
Column: sfaf079_supplemental_file.docx-1-Short_name

Paper: PMC12059643
